Source: Rummagene, which extracts columns of genes from supplementary tables. Genes are given as human symbols even where the study used another organism, and not in the table's order.

Genes (23): BCL11A CD19 CD22 CD40 CD79A CD79B CPNE5 CTSH HLA-DMA HLA-DMB HLA-DPA1 HLA-DQA1 HLA-DRA IFI30 IRAG2 IRF8 MEF2C MS4A1 NCF1 PARP1 POU2AF1 PRDX1 SWAP70
Column: mmc7.xlsx-Sheet1-Supplementary_Table_1_Marker_genes_of_cell_subpopulations_identified_in_this_study

Genes (15): ADAM28 ARHGAP24 BCL11A BIRC3 CD37 CD74 CD79A FCMR FOXP1 HLA-DPA1 HLA-DRA HLA-DRB1 IRF8 RUBCNL TCF4
Column: mmc7.xlsx-Sheet1-Unnamed_1

Genes (22): ADAM28 BANK1 BCL11A CD19 CD22 CD37 CD74 CD79A CD79B CD83 FGD2 HLA-DPA1 HLA-DPB1 HLA-DQA1 HLA-DQB1 HLA-DRA HLA-DRB1 HLA-DRB5 IRF8 MS4A1 NCF1 TCF4
Column: mmc7.xlsx-Sheet1-Unnamed_2

Genes (23): BANK1 BCL11A CD19 CD22 CD37 CD74 CD79A CD79B CD83 CIITA FCER2 FCRL1 HLA-DPA1 HLA-DPB1 HLA-DQA1 HLA-DQB1 HLA-DRA HLA-DRB1 HLA-DRB5 IRF8 MS4A1 NCF1 TCL1A
Column: mmc7.xlsx-Sheet1-Unnamed_3

Genes (23): CCR7 CD3D CD4 IL7R LEF1 NCOR2 RPL11 RPL18A RPL30 RPL32 RPL41 RPL5 RPLP2 RPS12 RPS14 RPS18 RPS20 RPS25 RPS27 RPS27A RPS3 RPS6 TCF7
Column: mmc7.xlsx-Sheet1-Unnamed_4

Genes (24): ARID5B BATF CCR8 CD3D CD4 CTLA4 FOXP3 ICOS IKZF2 IL2RA IL32 LTB MAF NCOR2 PBXIP1 PIM2 PRDM1 RTKN2 SPOCK2 STING1 TBC1D4 TIGIT TNFRSF18 TNFRSF4
Column: mmc7.xlsx-Sheet1-Unnamed_5

Genes (23): ADAM19 ANXA1 CD2 CD3D CD4 CD40LG CD52 DPP4 FLT3LG IL32 IL7R KLRB1 LTB MYL12A NCOR2 S100A10 S100A11 S100A4 S100A6 SH3BGRL3 SPOCK2 TNFRSF25 VIM
Column: mmc7.xlsx-Sheet1-Unnamed_6

Genes (24): ADAM19 ARID5B CD2 CD3D CD4 CTLA4 CTSB CXCL13 DUSP4 HNRNPLL IL7R ITM2A MAF NCOR2 NR3C1 PDCD1 RBPJ RNF19A SPOCK2 SRGN STING1 TNFAIP3 TNFRSF18 TNFRSF4
Column: mmc7.xlsx-Sheet1-Unnamed_7

Genes (24): CD28 CD3D CD4 CXCR5 DGKA FKBP5 FYB1 ICA1 IL6ST ITM2A LIMS1 MAF MBOAT1 NCOR2 NR3C1 PASK PDCD1 PHACTR2 TBC1D4 TCF7 TIAM1 TIGIT TOX TOX2
Column: mmc7.xlsx-Sheet1-Unnamed_8

Genes (17): CCL5 CD3D CD8A CREM CXCR4 EZR FOSL2 FYN MYADM NPIPB4 NR4A2 PPP2R5C SRGN TNFAIP3 TUBA4A YPEL5 ZFP36
Column: mmc7.xlsx-Sheet1-Unnamed_9

Genes (24): CBLB CCL4 CCL5 CD3D CD8A CEMIP2 CXCL13 CXCR4 DUSP2 DUSP4 FYN HFE HNRNPH1 KLRK1 LYST NR4A2 RGS1 RNF19A SLA SRGN TNFAIP3 TSC22D3 ZFP36 ZFP36L2
Column: mmc7.xlsx-Sheet1-Unnamed_10

Genes (24): ADGRG1 CALM1 CCL4 CCL5 CD3D CD3G CD8A CST7 CTSW CX3CR1 FCGR3A FGFBP2 FLNA GNLY GZMA GZMB GZMH IL32 KLRG1 PRF1 PXN S1PR5 SPON2 TGFBR3
Column: mmc7.xlsx-Sheet1-Unnamed_11

Genes (23): A2M AHNAK ANXA1 AOAH CCL4 CCL5 CD2 CD3D CD3E CD3G CD8A CD8B CST7 GZMA GZMK IL32 ITM2C KLRG1 KLRK1 NCOR2 NKG7 SAMD3 TC2N
Column: mmc7.xlsx-Sheet1-Unnamed_12

Genes (15): BAG3 CCL5 CD3D CD8A CHORDC1 DNAJA4 FKBP4 HSPA1A HSPA1B HSPB1 HSPD1 HSPH1 NPIPB3 NPIPB4 NPIPB5
Column: mmc7.xlsx-Sheet1-Unnamed_13

Genes (25): CD3D CD8A EIF2AK2 IFI44 IFI44L IFI6 IFIT1 IFIT3 IFITM1 IFITM2 ISG15 ISG20 LY6E MX1 MX2 OAS1 OAS2 OAS3 OASL PARP9 RSAD2 STAT1 TRIM22 USP18 XAF1
Column: mmc7.xlsx-Sheet1-Unnamed_14

Genes (26): ANXA5 CALM3 CD3D CD8A DEK FABP5 HELLS HMGN2 IL32 MCM2 MCM3 MCM4 MCM5 MCM6 MCM7 NKG7 PARK7 PCNA PGAM1 PKM PSME2 RAN SNRPB STMN1 TPI1 TYMS
Column: mmc7.xlsx-Sheet1-Unnamed_15

Genes (21): APOBEC3G CBLB CCL4 CCL4L1 CCL5 CD2 CD3D CD8A CST7 CTSW GZMA GZMB GZMH HAVCR2 IL32 KLRK1 LYST NCOR2 NKG7 PDCD1 PRF1
Column: mmc7.xlsx-Sheet1-Unnamed_16

Genes (23): CBLB CCL5 CD27 CD3D CD84 CD8A CRTAM CST7 FABP5 FCRL3 IL32 ITM2A KLRK1 LYST NCOR2 NKG7 PRKCH SH2D1A TIGIT TNFRSF9 TOX XCL1 XCL2
Column: mmc7.xlsx-Sheet1-Unnamed_17

Genes (23): AIF1 ANAPC11 AP2S1 ATP5MC3 CD68 CLEC7A CST3 DPYSL2 FBP1 FCER1G GPX1 GRN GSN GSTO1 HCK HEXB IFI30 IFNGR1 NAGA TGFBI TK1 VAMP8 VDAC3
Column: mmc7.xlsx-Sheet1-Unnamed_18

Genes (22): ANPEP C1orf162 COX7C CPVL CST3 CXCL16 FGD2 GRN GSTP1 HLA-DMB HLA-DPA1 HLA-DPB1 HLA-DQB1 HLA-DQB2 HLA-DRA IDO1 LAP3 LYZ PLEK PPT1 PSME2 SPG21
Column: mmc7.xlsx-Sheet1-Unnamed_19

Genes (23): AIF1 ASAH1 C1QA C1QB C1QC CD63 CD68 CST3 CTSB CTSS CXCL16 FCER1G FCGR2A FCGRT GLUL GPX1 GRN IFI30 NPC2 PSAP RNF130 TGFBI TYROBP
Column: mmc7.xlsx-Sheet1-Unnamed_20

Genes (23): AIF1 ALOX5 C1QA C1QB C1QC CD14 CD63 CD68 CST3 CTSB FCER1G FCGR2A FCGR3A FCGRT GPX1 GRN IFI30 ITGAX LYZ MSR1 NPC2 PLAUR TYROBP
Column: mmc7.xlsx-Sheet1-Unnamed_21

Genes (25): AIF1 ANXA2 APLP2 CD14 CST3 CTSB CTSD FCER1G FCGRT GLUL GPX1 GRN HLA-DRA HLA-DRB1 HLA-DRB5 IFI30 LMNA LRP1 MS4A6A MSR1 PSAP RNF130 S100A11 TIMD4 TYROBP
Column: mmc7.xlsx-Sheet1-Unnamed_22

Genes (24): AIF1 CD63 CD68 CST3 CTSB CTSH CTSS CXCL10 CYBB FCER1G GABARAP GLUL GPX1 GRN HLA-DRA IFI30 LYZ NPC2 PLAUR PSAP S100A11 SERPINA1 TGFBI TYROBP
Column: mmc7.xlsx-Sheet1-Unnamed_23

Genes (23): AIF1 ALOX5 ANXA2 CD14 CD68 CLEC7A CTSH CYBB FBP1 FCER1G GPX1 GRN GSTO1 HCK IFI30 IL1B LGALS1 LYZ PLAUR PLXDC2 SERPINA1 TIMP1 TYROBP
Column: mmc7.xlsx-Sheet1-Unnamed_24

Genes (24): ALDH2 ATP6V0B CAPG CD14 CD63 CD68 CST3 CTSB FCER1G GLUL GPX1 GRN GSN IFI30 LGALS1 LGALS3 LGALS9 LILRB4 LRP1 LYZ MARCO NPC2 RNH1 TYROBP
Column: mmc7.xlsx-Sheet1-Unnamed_25

Genes (18): CD74 CSF3R FCN1 FGR IFI30 LYZ MT-CO1 MT-CO2 MT-CO3 MT-ND1 MT-ND3 MT-ND4 MYO1F PADI4 SLC11A1 TNFAIP2 TYROBP UBXN11
Column: mmc7.xlsx-Sheet1-Unnamed_26

Genes (24): AIF1 C1QA C1QB C1QC CD63 CD68 CSF1R CST3 CTSB FCER1G FCGR2A FCGRT GLUL GPNMB GPX1 GRN GSN IFI30 LYZ NPC2 SPP1 TGFBI TYROBP VAMP8
Column: mmc7.xlsx-Sheet1-Unnamed_27

Genes (24): AIF1 CD68 CLEC7A CST3 CTSB CTSS FCER1G FCN1 FGR GRN HLA-DRA IFI30 ITGAX LILRB2 LYZ PLAUR PSAP S100A11 SAT1 SERPINA1 SLC11A1 TIMP1 TYROBP VCAN
Column: mmc7.xlsx-Sheet1-Unnamed_28

Genes (25): ANXA2 ANXA5 CD63 CD68 CSTB CTSB FCER1G GLUL HSPA1A IFI30 ITGAX LYZ MGAT1 NPC2 PLAUR PLIN2 PSAP S100A10 S100A11 SERPINA1 TIMP1 TREM1 TYROBP VCAN VIM
Column: mmc7.xlsx-Sheet1-Unnamed_29

Genes (24): AIF1 C1QA C1QB C1QC CD14 CD163 CD68 CD8A CSF1R CST3 CTSB FCER1G FCGR2A GLUL GRN HLA-DRA IFI30 LYZ MS4A6A NPC2 S100A9 SERPINA1 SPP1 TYROBP
Column: mmc7.xlsx-Sheet1-Unnamed_30

Genes (23): AREG B3GNT7 CD7 CTSW FCER1G GNLY HOPX IL2RB KLRB1 KLRC1 KLRC3 KLRD1 KLRF1 KLRK1 NCAM1 NKG7 PRF1 SH2D1B SRGN TXK TYROBP XCL1 XCL2
Column: mmc7.xlsx-Sheet1-Unnamed_31

Genes (24): ADGRG1 AOAH CCL4 CCL4L1 CCL5 CST7 CTSW FCGR3A FGFBP2 GNLY GZMA GZMB GZMH IL2RB KIR2DL1 KIR2DL3 KIR2DS4 KIR3DL1 KLRD1 KLRK1 NKG7 PRF1 S1PR5 SPON2
Column: mmc7.xlsx-Sheet1-Unnamed_32

Genes (23): APLP2 CD14 CD163 CD68 CST3 CTSB FCER1G FCGR2A FCGRT GLUL IER3 IFI30 LYZ NPC2 PLAUR PSAP S100A11 S100A9 SLC11A1 TGFBI TIMP1 TYROBP VCAN
Column: mmc7.xlsx-Sheet1-Unnamed_33

Genes (23): ANXA2 CD27 CD28 CD38 CD3D CD3G CD99 DENND2D FCMR FXYD2 GMFG GPR183 GZMK LAT LIMD2 MT2A NCOR2 NUCB2 PTPN3 RAC2 S100A10 SH2D1A SPTBN1
Column: mmc7.xlsx-Sheet1-Unnamed_34

Genes (24): CD79A DERL3 FCRL5 FKBP11 FKBP2 HERPUD1 HM13 HSP90B1 ITM2C JCHAIN MYDGF MZB1 POU2AF1 PRDX4 RPN1 SEC11C SELENOS SLAMF7 SPCS2 SSR3 SSR4 TENT5C TXNDC5 XBP1
Column: mmc7.xlsx-Sheet1-Unnamed_35

Genes (22): AIF1 CST3 CTSH FCER1G GPX1 GRN GSN HLA-DMA HLA-DMB HLA-DPA1 HLA-DPB1 HLA-DQA1 HLA-DQB1 HLA-DQB2 HLA-DRA HLA-DRB1 HLA-DRB5 IFI30 ITGAX LYZ S100A11 TYROBP
Column: mmc7.xlsx-Sheet1-Unnamed_36

Genes (22): BCL11A CST3 CTSB GPR183 GRN HLA-DRA HLA-DRB5 IL3RA IRF8 JCHAIN LILRA4 LILRB4 NPC2 PLAC8 PLD4 PTPRS SEC61B SERPINF1 SPIB TCF4 TGFBI TYROBP
Column: mmc7.xlsx-Sheet1-Unnamed_37

Paper: PMC10907870
